Gene lists read by software from the paper's tables and supplementary files (Rummagene). Names were converted to human gene symbols, whatever the organism studied; row order is not kept.

Genes (36): TFAP2C, EMP3, COL1A1, COL4A1, SPARC, THY1, IGFBP4, SERPINF1, CD24, APOD, NRP1, PCOLCE, ENPP2, POSTN, EPCAM, CDH11, COL4A2, HOOK1, COL18A1, S100P, EHF, FXYD3, OLFML3, TPD52, SPINT2, SDC2, COL6A2, EFNA1, COL6A1, S100A4, FBN1, CLEC11A, BIN1, PRRG4, ITGB6, MPZL2
Column: v1.xml-Table_1-CD44_vs_CD24

Paper: PMC4892125
